Paper: PMC11390420
Source: Rummagene, which extracts columns of genes from supplementary tables. Genes are given as human symbols even where the study used another organism, and not in the table's order.

Column: Table1.xlsx-Table_S1-Supplementary_Table_S1_List_of_aging-related_marker_genes
Genes (541): TP53BP1, GHRH, GSK3B, NUDT1, PDGFB, PIK3CB, NFKB2, PDPK1, PIN1, CDKN2B, MAGEA2, BRCA2, STAT5B, HMGB1, RET, PRDX1, TYK2, HSPB2, IRF3, GRB2, UCP1, TERT, EP300, RECQL4, NEK4, EFEMP1, MAPK3, MAP2K6, CAVIN1, LEPR, FOXO3, HIVEP1, SOX5, SOCS1, MIF, CISD2, IL1A, LEO1, AIFM1, SUPT5H, BDNF, GRK6, MAP3K5, GSTP1, CDK2AP1, PROP1, AXL, HTRA2, SSTR3, ATF2, MCRS1, PPP1CA, TMSB4X, EPHA3, MXD1, BAG3, ATM, IGFBP5, DUSP3, SYK, S100B, FASTK, MAP2K3, SELENOH, BUB1B, SRC, SPIN1, PRKDC, CHEK2, SOD2, HEPACAM, HSPA8, MOB3A, UCP2, MORC3, MAPK9, TBP, EGR1, SLC16A7, TLR3, LRP2, DDIT3, SIRT3, LEP, MVK, DLX2, GDF11, VEGFA, AR, PYCR1, HSPD1, GSS, GHR, TFDP1, TBX2, IGF1R, APOC3, HOXB7, UBE2I, STUB1, SST, PBRM1, E2F1, ERCC5, CSNK1A1, LMNB1, PIK3R5, VENTX, SREBF1, TACC3, TGFB1I1, TXN, PKM, RAF1, GPX4, EHF, PRKCH, XPA, PAPPA, PCGF2, SOX2, TNFSF15, CSNK2A1, ETS1, IFNB1, NINJ1, IRF5, FAS, PON1, GSR, CNR1, EPS8, XRCC5, DBN1, SFN, HSPA9, STK32C, UBB, TCF3, DEK, ARPC1B, CSNK1E, SUN1, PIK3CA, IRS1, CEBPA, HDAC2, TNF, POLG, PTK2, TERF1, STK11, ITPK1, SIRT1, PML, SERPINE1, HOXC4, TOP2B, BLVRA, RBP2, SOCS2, MAST1, MYLK, GAPDH, ITGB4, A2M, NR2E1, GSTA4, CETP, HSPA5, SLC13A1, YWHAZ, NFKBIA, TXNIP, NTN4, ERCC8, AGTR1, CDK1, PEX19, IGFBP2, CIP2A, ID1, IGF1, WNT16, CTNNB1, RNASEL, UBTD1, GCLC, BSCL2, STK40, POLD1, PPM1D, RB1, MAPK8, MSRA, IGF2, ERCC3, CHEK1, MARCHF5, LMNA, HDAC1, MTOR, PRKCD, INSR, PPM1B, PIK3R1, ASF1A, GLB1, PSEN1, RSL1D1, MAPKAPK5, XAF1, SPRTN, WNT2, NCOR2, KSR2, HDAC4, ERCC4, BTG3, NBN, EIF5A2, SIN3A, ASPH, IFNG, PPARA, FLT1, CPEB1, HSPA1B, RAD52, CCND1, FOXM1, BMAL1, TRIM28, TOP2A, PTPN1, SIRT7, ERBB2, ACLY, DGAT1, INS, GSK3A, PPARGC1A, JUND, MAPK14, APP, CDK7, HBP1, RAE1, VCP, DUSP16, NOTCH3, IGFBP1, ADCY5, MMP9, ERCC6, SQSTM1, PROX1, SLC13A3, PTGS2, BCL6, NDRG1, TPR, DLL3, EEF1A1, FGF21, MAP3K6, BRAF, CREB1, SENP2, STAT5A, SENP1, PIAS4, SIX1, GH1, SPOP, CBX7, NEK6, SORBS2, MXI1, ERCC1, PDZD2, BRD7, PLAU, BAX, RBX1, GATA4, KCNJ12, PRMT6, BLK, COQ7, MDM2, PTTG1, APEX1, NUAK1, KDM5B, PARP1, DGCR8, MAP2K7, IL7R, PDGFRA, LIMA1, ETS2, FBXO31, GPX1, ID4, CLOCK, ABI3, PDCD10, TRAP1, SMARCA4, HDAC3, PRKCA, G6PD, CTF1, LIMK1, ATP5PO, SIK1, AKR1B1, NR3C1, CXCL1, RICTOR, IL2RG, RPS6KA6, CCNA2, EEF1E1, DHCR24, CDKN1C, TAF1, HSF1, UCP3, MCL1, TP63, SIN3B, KDM4A, PSMB5, HJURP, IGFBP6, CKB, TP53, ATF7IP, HIF1A, UCHL1, BMI1, EPOR, ABL1, BAK1, PRPF19, MAD2L1, POU1F1, SUMO1, MT-CO1, WRN, P3H1, LATS1, SHC1, PMCH, PLCG2, NANOG, CXCL8, HIC1, MAP2K2, IL2, EZH2, FOXO4, CENPA, PTPN11, MATK, PPARG, NFE2L2, CDK6, BLM, MAP3K7, DDB2, MAP2K1, PSMD14, NFE2L1, BRCA1, SNCG, WWP1, ITPKB, NRG1, CDK18, FXR1, PEX5, PCNA, TFAP2A, POT1, C1QA, CDKN1B, MLH1, ELN, FOXO1, JAK2, TRPV1, SGK1, FEN1, APTX, AAK1, SRSF1, PATZ1, HTT, MAPT, SP1, RAD21, FOS, ENDOG, MAGOH, TPP2, NCOR1, CBX8, RAD51, CDKN1A, RELA, FGF23, PEBP1, AKT1, MAGOHB, POLB, WT1, HSP90AA1, TERF2, HMGB2, TOP3B, RGN, KCNA3, HESX1, ITSN2, SENP7, ARHGAP1, PIM1, CLU, SNAI1, ERCC2, EGF, JUN, ZFP36, PNPT1, IRF7, SMG1, SIRT6, CDC42, XRCC6, CEBPB, PMVK, CREBBP, TRPM8, KL, IL7, TFAP4, PAK4, TOP1, CDK4, DHX9, IRS2, MXD4, EGFR, ING1, AURKA, NEK1, CAT, MAX, ATR, POLA1, ALOX15B, SOD1, OTX2, NFKB1, SMARCB1, GKN1, HK3, PDIK1L, MDH1, USP1, YAP1, APOE, MT1E, PTEN, NGF, H2AX, RUVBL2, BUB3, GRN, ZMAT3, PTK2B, MYC, LGALS3, MAP4K1, EWSR1, BCL2, TNFSF13, TGFB1, ADCK5, CCN1, IKBKB, ZMPSTE24, PLA2R1, ZNF148, MECP2, MED1, GTF2H2, TP73, NADK, GCLM, NOG, ERRFI1, RUNX1, BHLHE40, CACNA1A, NOX4, STAT3, CDKN2AIP, AGPAT2, HRAS, CAV1, EEF2, PIK3C2A, PCK1, GNG11, RPA1, DPY30, YPEL3, EMD, CDKN2A, ING2, AGT, POU5F1, GHRHR, CCN2, CTNNAL1, PCMT1, PDGFRB, MAPK12, HELLS, NGFR, FGFR1, IGFBP3, ESR1, SMURF2, SDHC, IL6, HSPA1A

Column: Table1.xlsx-Table_S2-Supplementary_Table_S2_The_102_age-related_marker_genes_associated_with_overall_survival_OS_in_LUAD_patients_in_the_TCGA_cohort
Genes (102): GATA4, PRKDC, YWHAZ, HDAC4, ERRFI1, TFAP2A, HDAC2, BUB1B, XRCC5, MCRS1, ING2, TRIM28, SNAI1, SFN, PTTG1, MAGOHB, NUDT1, IGF1R, CDK1, HSPA9, WWP1, PRKCD, EEF1E1, GHR, MXD1, A2M, CSNK1E, TACC3, IL1A, HIF1A, CDK7, ITGB4, NANOG, FOXM1, HELLS, IGFBP3, POU1F1, ASPH, GAPDH, AXL, LMNB1, DBN1, GSK3A, MAP2K3, HSPD1, ERCC1, SIK1, NOG, TXN, SPRTN, SHC1, BLM, HMGB1, LEO1, SERPINE1, FBXO31, IRS2, RUVBL2, BDNF, RAD51, PSEN1, GHRHR, SOD2, GSS, TPR, VCP, PSMB5, FXR1, SENP2, PDIK1L, CCNA2, FEN1, HJURP, SRSF1, BAK1, GCLC, PKM, MYC, AURKA, PCK1, CDKN1C, XRCC6, TFDP1, PARP1, MDH1, MAD2L1, PDGFB, DEK, BRCA2, NFKB2, ETS2, CBX7, SOD1, MAP2K1, CEBPB, BUB3, SENP1, HSP90AA1, PSMD14, CHEK1, TERT, NBN

Column: Table1.xlsx-Table_S3-Supplementary_Table_S3_List_of_marker_genes_for_T_NK_B_and_myeloid_cells
Genes (83): FCER2, MS4A2, JUN, CD8B, BANK1, TCL1A, MARCO, IL2RA, TUBB, CD27, ITM2C, IL7R, TOP2A, MS4A1, CD55, CCR7, HSPA6, FABP4, BAG3, SELL, FOXP3, LAMP3, CTLA4, CD38, GZMB, KLRD1, TNFRSF17, TYMS, FGFBP2, MKI67, IL4R, EOMES, TCF7, TOB1, S100A9, MZB1, FCGR3A, CMTM2, CPA3, GNLY, CD4, KLRC1, GZMK, CLEC9A, SAT1, AREG, XCL1, S100B, ADGRG3, LEF1, ANXA1, CD3D, TXN, STMN1, BACH2, HSPB1, KLF2, CCL3L1, CD8A, CXCL13, CCL4L2, PDCD1, CD3E, FCER1A, CX3CR1, CD40LG, TNFRSF18, TYROBP, TPSB2, CD300E, CD68, GATA2, SDC1, MTSS1, XCR1, CCL5, JCHAIN, GZMH, FOS, CD19, FCN1, LAG3, G0S2

Column: Table1.xlsx-Table_S5-Supplementary_Table_S5_Fisher_s_exact_test_results_for_the_top_20_genes_shown_in_Fig_2B
Genes (20): LRP1B, ZFHX4, SPTA1, CSMD3, TTN, LRRC7, MUC16, KRAS, TP53, CSMD2, USH2A, FAT3, SI, PAPPA2, RYR3, XIRP2, COL11A1, RYR2, MUC17, FLG
